Paper: PMC10025425 (part 4 of 5)
Source: Rummagene, which extracts columns of genes from supplementary tables. Genes are given as human symbols even where the study used another organism, and not in the table's order.

Column: mmc3.xlsx-CHD8_CNCR2-gene
Caption: spectrometry (IP-MS) in iNs at week 4 of differentiation (Figures 2A, 2B, and S2; **Table S2**)  Table S2. IP-MS datasets analyzed in this study, related to Figure 2
Genes (251): RPS15A, EWSR1, CAPRIN1, VGF, FUS, NUCLEOLIN, ALYREF, DDX17, DSCC1, HNRNPR, AP3B1, DHX9, RPL9, RPL27, EIF2S1, DCD, DYNC1H1, SRSF3, FARP1, RPS26, RTRAF, RPS14, TUBB4B, DCX, HNRNPM, ATP5PO, CPSF1, ANK2, EIF3C, IGF2BP1, PA2G4, YWHAE, PPIA, HNRNPU, G3BP2, RPS12, RPL3, RPL13A, EIF3H, SHROOM3, ATAD3A, DPYSL2, HSPA1B, RPL6, AP2B1, RPS2, KIF5C, PRKRA, TUBB2B, CIRBP, RPL10A, PGAM5, RPS16, MYH9, H2AC14, NDEL1, AP2M1, RPL34, RPS9, CLIP2, YWHAG, H1-4, KRT6B, ACTA1, RPL15, CTNNB1, RPL35A, HNRNPA3, ADD2, FXR2, GNAO1, RPS8, RPS4X, ELAVL2, KGD4, SFN, RPL10, PRDX2, INA, RPL35, RPS7, PABPC1, HSPA9, HNRNPC, VDAC2, RPL8, SPTAN1, KHDRBS1, RPL7, AP2A1, YWHAH, TBC1D10B, HSPD1, RPL18, TPM3, AP2S1, SHTN1, HACD3, LEO1, RPL23A, DBN1, HNRNPDL, RPL18A, CDC73, PCMT1, HNRNPA1, RPL11, HSPA12A, VIM, KIF2A, MAP1A, CDH6, SLC25A6, HNRNPK, CLIP1, TRIM21, COPA, RALY, ATP5F1A, SND1, RPL27A, RPL4, EPB41L3, CAPZA1, TP53I11, RPL26, RPS21, AP3B2, CKAP4, RPS3, EML4, KRT9, SMARCC2, JUP, YBX1, GNB1, PRPH, CRMP1, ILF3, H2BC14, EEF1E1, KRT1, HNRNPD, MPG, CHD8, NEFM, MIA3, OGDH, RPL14, NPM1, RPS6, DDX6, HNRNPUL1, MAP2, GSTP1, RPL31, DPYSL3, TUBA1A, DDX1, DSP, EIF4G1, SRSF1, TAF15, ZNF778, PHB2, COPB2, ANXA2, NEFL, MAP1B, SYNCRIP, C1QBP, RPL22, PHB1, HSP90AB1, SYT1, IGF2BP3, RPS19, SF3B2, YWHAZ, ELAVL1, RPS23, HSPA8, ATP5F1B, HSP90B1, FARSA, RPS20, SRP14, RBMX, TUBB, PNN, G3BP1, RPS13, THAP5, CCDC88A, EPB41L1, YWHAB, SF3B3, IGF2BP2, NONO, MYO5A, EDIL3, CNTN1, HNRNPL, CYFIP2, SPTBN1, CTR9, PAF1, MTCL3, HNRNPH3, SFXN3, RPLP0, RPL13, LARP1, HNRNPA2B1, RPS11, DLST, LRSAM1, EIF3M, DCLK1, RPLP2, DLD, ELAVL3, SKIC8, EIF3A, SLC25A3, AGL, MYH10, RALA, MAP1LC3B, DDX5, RPS18, GTF2I, HNRNPH1, RPL17, RPL19, H4C1, YWHAQ, TUBB3, RPS3A, DDX3X, RPL12, ELAVL4, RPL28, ATP5F1C, ILF2, MATR3, HNRNPAB, RPL7A, SFPQ, ACTB, MAPT

Column: mmc3.xlsx-CTNNB1_CNCR2-gene
Caption: spectrometry (IP-MS) in iNs at week 4 of differentiation (Figures 2A, 2B, and S2; **Table S2**)  Table S2. IP-MS datasets analyzed in this study, related to Figure 2
Genes (147): SRGAP1, CDH7, SHROOM3, CDH11, INA, ATP5PO, KIF5C, TAF15, LMNA, VCL, PPFIA2, CDH4, H2BC14, RPS2, G3BP2, DYNC1H1, SPTAN1, NUP153, NUP214, PRPH, SMARCC2, SERPINB12, PCCB, DPYSL2, RPS15A, HNRNPA3, PRRC2A, HNRNPH1, DDX6, NPM1, DSC1, CDH10, THAP5, PABPC1, TUBB2A, RPS4X, PHB2, TUBB3, DHX9, DECR1, ACACA, DHX15, PELP1, HSPA6, RPS12, DDX3X, DDX1, RPS18, CDH2, CAPRIN1, EDIL3, MAP1B, MAPT, PRDX1, SLC25A3, ACOT7, DPYSL3, TUBB, KRT9, H4C1, PPIA, SLC25A6, MATR3, CTNND2, S100A9, C1QBP, NAA50, HSPA8, SF3B1, RPS3, GSTP1, SRSF1, CDH9, IGLL5, CTNNA2, RPS7, DSP, HBA1, ATP5F1A, DDX17, PRDX2, LARP1, RPS13, DCX, TUBA1A, SFN, HNRNPA1, SF3B2, CDH6, CDH3, ACTB, HSP90AB1, ROCK1, YBX1, ALYREF, LSM14A, PHB1, VIM, AP2B1, ZNF778, CLTC, TUBB2B, CTNNB1, EWSR1, RTCB, YWHAG, RPS3A, KRT6B, RPLP0, SPTBN1, AGL, PRKRA, DCD, CCDC88A, ANK2, SFPQ, APC, TFG, S100A8, SLC25A4, EPB41L3, RPS28, ACTA1, MSH6, UBA52, MAP2, H2AC14, ATP5MF, RPS16, CRMP1, IGSF3, NONO, NEFM, EIF3J, HSPA9, CTNNA1, HSPD1, HNRNPA2B1, CPA4, ANXA2, TRIM21, HNRNPU, CIRBP, RPL29, NEFL, HSPA1B, KRT1

Column: mmc3.xlsx-GIGYF1_CNCR2-gene
Caption: spectrometry (IP-MS) in iNs at week 4 of differentiation (Figures 2A, 2B, and S2; **Table S2**)  Table S2. IP-MS datasets analyzed in this study, related to Figure 2
Genes (211): MAP2, HNRNPA3, PGAM5, DDX17, RPS27, H1-4, RPL7, HNRNPD, KRT6B, ANXA2, ARHGEF12, CAPZA2, SYNRG, EPB41L3, RPS20, C2CD5, HNRNPA2B1, RPS9, DYNC1I2, RPL9, RPL14, YWHAG, IMMT, PRSS3, RPLP0, CTNNB1, CLIP2, SRP14, YWHAE, MTCL3, ERH, DCD, KCNQ2, DSP, DBN1, CLTC, PRPH, SMARCE1, CEP170, RPS15A, TPM4, TUBB3, RPL12, RPL13, MAP1A, SNAP25, STAC3, NPM1, RPL13A, CAMSAP1, ANK2, SBF1, DUT, CRMP1, DYNC1H1, DDX5, DYNC1LI2, H4C1, RPL26, TUBB2A, CTNNA2, RPL10A, KRT9, DSG1, SMARCA4, EIF3M, SMARCC2, WDR13, PLEC, DNAH3, ARID1A, GTF2I, DYNC1I1, RPS4X, DPYSL3, PAF1, PAFAH1B1, ENO1, CFL1, TUBB4A, RPL27A, MMAA, TUBB, ATP5F1A, SF3B2, ATP5F1B, HSP90AB1, PAFAH1B3, KIF2A, DLST, GNB4, SLC25A6, RPS6, ERC1, RPS2, H2BC14, THRAP3, NEFM, RPS18, RTCB, INA, CCAR2, ATP5F1C, HSD17B10, DYNC1LI1, TXNRD1, CKAP4, NEFL, SPTAN1, PCMT1, AP2S1, YBX1, RPS7, LRSAM1, SRSF3, NSDHL, TRIM21, RPL29, AP2B1, TAF15, G3BP2, GIGYF1, NAV1, PABPC1, SFPQ, DCTN1, DHX9, MYO5A, RPS24, DSCC1, SKIC8, ZNF778, SPATA19, GSTP1, MTSS2, TUBB2B, DPYSL2, RBMX, VAPA, CLIP1, HSPA6, TUBB4B, KRT1, YWHAZ, CAPZA1, AP2A1, TRIOBP, HCN4, YWHAQ, SPTBN1, RPS14, MAP1B, CIRBP, PHB1, RPS11, DCX, PAFAH1B2, HSPA1B, KCNB2, SNRPD3, JUP, CAPRIN1, PPFIA2, WASHC5, MAP1S, CAMSAP2, WASHC2A, FUS, ACTB, RPL22, HNRNPU, HNRNPK, DDX3X, PHB2, ILF3, RAI14, RPL17, HNRNPA1, HSPA9, CALM3, RPS8, HNRNPH1, ARID1B, HSPA8, DSC1, EIF3E, ATP5PO, RPL31, RELCH, ALDH7A1, ATP5MF, GOLGA4, GNB1, EDIL3, SYNCRIP, HNRNPL, GAP43, HNRNPM, RPS3A, GABBR1, NUCLEOLIN, IGF2BP3, VIM, NDEL1, UBA52, GAPDH, TUBA1A, RPS3, AGL, ACTA1, MAP1LC3B

Column: mmc3.xlsx-SYNGAP1_CNCR2-gene
Caption: spectrometry (IP-MS) in iNs at week 4 of differentiation (Figures 2A, 2B, and S2; **Table S2**)  Table S2. IP-MS datasets analyzed in this study, related to Figure 2
Genes (258): ACTA1, SPTAN1, ELAVL1, H2AC14, SNRPD3, IGF2BP3, SMARCA4, SRP14, H1-10, EDIL3, RPS28, RPS16, ENAH, SEC24C, SRSF1, SMARCC2, TMEM245, H1-4, KRT9, SLC25A3, DDX5, SF3B1, KRT1, RPL27, HNRNPD, G3BP1, H1-0, LDB1, ATP6V1B2, RPS13, PRDX2, RPS7, ELAVL4, GPHN, ATN1, CPNE3, RPLP2, CYLD, RPS20, YWHAE, AGL, RPL11, SF3B2, SRCIN1, PHB1, HACD3, RPS19, CNTNAP1, S100A9, RPS3A, HSPA9, DHX9, DSP, HNRNPK, HNRNPH1, RPS15A, TUBB, ATP6V1F, RPS18, PAF1, SSBP3, TAB2, SNRPN, GYS1, RPL18A, RPL31, ATP6V1D, ACTB, EIF3A, DCD, YWHAG, RPL13, CRMP1, RPL12, RACK1, MAP1A, NUP153, GTF2I, DENND1A, RPL3, SYNGAP1, PFN2, CTNNB1, RPS6, RPS2, ATP5F1B, RPS24, RPL26, YBX1, NEFM, KRT6B, IGF2BP1, CKAP4, ERH, ALYREF, SETDB1, BAIAP2, CAPRIN1, HNRNPM, ILF2, TUBB2A, RPS5, RPL27A, RPS15, GYG1, INA, NAA50, CYFIP2, RPL6, CCDC88A, RPLP0, FMNL2, ATP6V1A, SEC16A, DDX1, PPFIBP1, RPS3, CDH2, SFPQ, HSPA6, LARP1, NAV1, RPL7, YWHAH, WDR18, HNRNPUL1, ILF3, PELP1, HNRNPA3, LRSAM1, MTDH, RPS21, RPL21, RPL28, ATXN2L, RPS23, RPL15, TUBB2B, RPS11, HSP90AB1, SEC23A, AP2M1, RPL35A, IGF2BP2, HSPA8, RPLP1, NEFL, PHB2, ATP5PO, SPTBN1, RPS17, DDX6, VGF, ATF7IP, H2BC14, RPS14, ERC1, SSBP1, AP2S1, MYEF2, RPSA, NONO, COPA, FXR2, HNRNPAB, DCX, MAP1B, RPS10, ATP5F1A, TUBB3, CTNNA2, CLTC, TUFM, H1-5, EPB41L3, SERBP1, TUBA1A, MAP3K7, PCMT1, RPL18, GSTP1, MAPRE2, RPS12, IMMT, UPF1, ANK2, NUP214, RPS9, KIF2A, RPS4X, CNTN1, UBA52, SHROOM3, THRAP3, RPL10, PRSS3, TAF15, CLIP1, PPP6R2, SFN, RPS27, NCKAP1, RPS26, RPL29, RPS8, RPL30, RBMX, EWSR1, MAP2, VIM, NUCLEOLIN, CIRBP, RTCB, RPL13A, LRRC59, FARP1, HNRNPA2B1, RPL23A, EML4, DLST, HNRNPC, ELAVL2, PABPC1, DHX15, PRPH, RPL9, PRKRA, ANXA2, PPFIA2, TRIM21, HNRNPL, FUS, AP2B1, H4C1, NPM1, RPL10A, HP1BP3, CEP170, ZNF778, HNRNPA0, OGDH, DDX17, PUM1, RPL7A, SRSF3, RPL17, G3BP2, RPL4, RSPH9, EIF3H, ATP6V1E1, RPL22, HNRNPA1, RPL14, SNRPD2, HNRNPU, SLC25A6, HSPA5

Column: mmc3.xlsx-TLK2_CNCR2-gene
Caption: spectrometry (IP-MS) in iNs at week 4 of differentiation (Figures 2A, 2B, and S2; **Table S2**)  Table S2. IP-MS datasets analyzed in this study, related to Figure 2
Genes (202): HNRNPU, H4C1, NEFL, DOCK10, MCCC2, SRSF1, HNRNPA3, MTCL3, ILF3, PDHA1, EIF4G1, PCCA, DLST, DPYSL3, RPS16, ELAVL2, H1-4, HNRNPA2B1, HSP90AB1, CPSF1, DPYSL2, SFPQ, HSPA8, EIF3B, DDX17, HNRNPC, PDGFD, INA, RPS14, TP53BP1, EPB41L3, RPS15A, IGF2BP1, GTF2I, DLD, ACOT7, RBMX, NAA50, HACD3, NEFM, RNF214, PHB2, PCMT1, TUBB2B, PRPH, STAC3, PPFIA2, RPS3A, RPL14, OGDH, UPRT, RPS11, HNRNPH3, RPL18, GYS1, PPP1CB, CAPRIN1, RPL13A, DCX, TAF15, RPS3, ILF2, RPL18A, DDX6, HNRNPA1, BTBD10, HSPA1B, DCD, IGF2BP3, HNRNPL, HNRNPAB, MAP2, PHB1, AP2A1, CCDC88A, ELAVL4, PRSS3, ALYREF, NPM1, RPL28, RTCB, NCAM2, KLC1, HSPA9, RPS9, ATP5F1A, NDEL1, RPL27, GAP43, AP2B1, SMARCC2, CLTC, PRDX2, H2BC14, TLK2, PRKRA, G3BP2, THAP5, MAP1B, GYG1, CNTNAP1, RPS7, ACTB, CRMP1, NUCLEOLIN, GSTP1, RPLP0, HNRNPD, EDIL3, DHX9, ANK2, MATR3, DDX5, SPTAN1, KIDINS220, KRT1, LRSAM1, COPA, SNRPD2, KIF5C, HNRNPK, RPL8, RPS2, RPL29, SH3GLB1, TUBB3, CLIP2, RPS19, PDHB, CLIP1, RPL22, RPS5, RPL3, RPS6, IGF2BP2, SFXN3, COX20, YBX1, HNRNPA0, RPS18, TUBB4A, YWHAG, CTNNA2, SRGAP2, MAP1A, EML1, TRIM21, RACK1, CIRBP, HLA-A, ATP5F1B, KRT6B, KIF21A, RPS13, SPTBN1, RPL10A, SMARCA4, KRT9, SPATA19, AP2M1, RPS8, EIF3M, EIF3A, PCCB, RPS4X, RPL7, PABPC1, RPL31, RPL13, VGF, TUBB, PPP1R12A, SRP14, RPL35A, CAPZA1, SYNCRIP, EPM2A, VIM, DSP, SLC25A6, TUBA1A, FUS, DHX30, HNRNPH1, KIF2A, CNTN1, H2AC14, PABPC4, CKAP4, RPL11, MYH14, RPL12, DYNC1H1, RPS20, IMMT, AGL, EBF3, SSBP1, RPL17, PPIA, AP2S1, EIF3L

Column: mmc3.xlsx-SCN2A_Brain-gene
Caption: spectrometry (IP-MS) in iNs at week 4 of differentiation (Figures 2A, 2B, and S2; **Table S2**)  Table S2. IP-MS datasets analyzed in this study, related to Figure 2
Genes (368): DSG1, DIRAS2, HSPA6, DSP, RPH3A, CORO1C, SCN2A, SYNGAP1, DCD, BAIAP2, HSPA12A, PCMT1, TRIM21, SNCB, RAB1A, GOT1, PKM, UBA52, MAP1B, RPS12, C1QB, SCN2B, PRDX1, TUBA1B, SSBP1, ATP5PO, GPM6A, MARCKS, NDUFB10, ATP2B2, PRDX2, PPIA, RUFY3, S100A8, PGAM1, SEPTIN9, C1QA, SLC30A9, ACTC1, NCDN, NDUFA12, VIM, CLTA, MAP1A, RALA, GNAZ, IDH3A, CRMP1, SNCA, ING5, SLC25A13, DLAT, ATP1B1, HP, JUP, STX1B, GAPDH, ZNF532, ATP5MK, GNAO1, ADD2, GAP43, ALDOA, NDUFA5, MAP1LC3A, EPB41L1, SLC12A5, SFN, CRYM, MT-CO2, AP2B1, PALM, ACOT7, HSPA5, CAP2, AHCYL1, TUBA1A, PRKCG, PRNP, KLC2, SYN1, CKMT1A, MAPK1, SERPINA1, NRGN, COX7A2, TPPP, DNAJB6, HNRNPD, ATP6V1D, TNR, KPNB1, CAT, VSNL1, COX4I1, EEF1A2, FGF12, EEF1G, ATP5F1A, STXBP1, ANXA2, NDUFS2, DLST, HBA1, CAMK2A, DNM1, MAP2, YWHAZ, NEFM, AP2A1, SLC12A2, AKAP12, TUBB3, RPS3, KCNAB2, SYNGR3, PACSIN1, DBN1, AGL, ARL6IP5, SUB1, RPS14, NDUFV2, IGLL5, DPYSL2, RAB6B, ATP6V1B2, RPS19, PARK7, HSP90AB1, RTRAF, LYNX1, ATP5PB, SCN8A, NDUFS1, GNB2, SV2A, CPNE9, TUBB4B, CLU, CD5L, HSPA8, FCGR3A, ATP5F1D, MOG, MAPT, YWHAH, ACTB, CPLX2, ATL1, SPTBN1, CLTC, FUS, PFN2, SLC25A5, BASP1, BSCL2, ANK3, ATP5F1B, UQCRC2, CLTB, ATP2B4, YWHAE, SEPTIN11, HBB, TUBB, RTN1, PHF24, NDUFB9, CALM3, AP3D1, COXFA4, TUBA4A, CFL1, HSPA1B, NECAP1, FCGBP, MDH2, CHCHD3, SCN1B, FCER1G, SLC25A6, HK1, MAOB, RAP2A, CNTN1, TPI1, CAPN1, OXR1, PDE1A, SNX32, GSTP1, VAMP2, NEFL, PFKP, GNG2, CALML5, VDAC1, SIRPA, FGG, ATP1A1, EPB41L3, ATP6V0D1, PDHA1, PML, PPP2CA, DECR1, COX5B, ANK2, WFS1, ATP2A2, XRCC5, MYO5A, RAB3A, XRCC6, CASP14, SLC25A22, SLC25A12, SLC1A2, GPR158, VDAC2, ATP1A2, SPTBN2, RFC1, PEBP1, STX1A, KRT2, ARF1, ATP6V1A, HUWE1, HSPA9, ATP5F1C, FMNL2, ACTG1, DSTN, MAP6, ATP2B1, PFKFB2, NFASC, SUCLA2, ATP6V0A1, FLOT1, SLC25A4, PHB1, CEND1, NDUFS4, CNTNAP1, CANX, NIPSNAP2, NPTN, PLP1, FCGR1A, ATP6V1G2, RTN3, MBP, CISD1, AP2S1, NDUFA7, TXN, ZSWIM9, TPM3, SERPINB12, PDHB, FARSA, BCAN, PGK1, HSP90AA1, RAC1, H4C1, NDUFV1, FABP5, SEPTIN3, AP2M1, PFKM, PPP3R1, SLC1A3, ATP5MF, SEPTIN7, UCHL1, NIPSNAP1, SYN2, SNAP25, AP3B2, GFAP, PTPRZ1, ITPR1, PIP4K2C, TGM3, ATP6V1E1, PHYHIP, C1S, ACTBL2, TUFM, SEPTIN5, ADD1, VDAC3, USP5, GPRIN1, CIRBP, SYT12, CYFIP2, SEPTIN8, GNAI2, PLEC, NDUFA13, SPECC1, HIP1, RTCB, VPS13A, CDSN, DSC1, CKB, ATP1A3, IMMT, ATP5PD, KIF2A, LOC102723407, RGS7, CCT3, AHNAK, CNP, LANCL2, SPTAN1, TAF15, TAOK1, SYT1, LYZ, PRRT2, SLC25A11, GNB1, C1QC, SLC25A3, HSPD1, PRKCB, H2BC13, PRKCA, NDUFS3, NCAM1, NDUFA10, SYNM, TUBB4A, LANCL1, CLDN11, ACBD7, DYNC1H1, ATP5MG, WDR37, ENO1, PHB2, TUBB2A, CRYAB, ESYT1, FLOT2, JCHAIN, PPP3CA, ALDOC, NAA50, NSF, PSD3, LDHB, CAMKV, STXBP5, AMPH, ENO2, YWHAB, YWHAG, RAB3C, MDH1

Column: mmc3.xlsx-SHANK3_Brain-gene
Caption: spectrometry (IP-MS) in iNs at week 4 of differentiation (Figures 2A, 2B, and S2; **Table S2**)  Table S2. IP-MS datasets analyzed in this study, related to Figure 2
Genes (407): PEBP1, HSPA9, SEPTIN11, C4A, PPP3CA, BCKDHA, CNTNAP1, SERPINA1, HUWE1, SLC25A4, PLLP, MAP2, HSD17B12, RPS5, CLPB, REEP5, IMMT, NEFL, SFN, ATP6V0D1, FARSB, COL1A1, CISD1, CLTC, VSNL1, MBP, PFKP, SLC30A9, ATP1A3, BLOC1S2, SUCLG1, UCHL1, MAPT, SYNM, YWHAB, PFKFB2, RAB3GAP1, GNB1, SPTAN1, PFKM, AGL, OLFM1, HSPE1, GJA1, TUBA1B, YWHAH, HYOU1, ANK2, VDAC1, DPYSL2, EPB41L1, ATP11C, UBA52, SNAPIN, TPM3, AMPH, DNAJB6, SLC25A5, NDUFS1, PLP1, CKB, RALA, SUB1, EIF3K, TGM3, FABP5, CAP2, PGK1, GAP43, MAP1LC3A, SLC25A11, ATP5F1C, SEPTIN9, SAMM50, KCTD12, SNAP25, PPIA, HSPA12A, GPX4, MLF2, NIPSNAP2, LYZ, MDH1, SSBP1, CASP14, DBT, GDI1, GATM, EIF3G, NRCAM, FLOT2, CNP, STXBP1, HOMER1, WASF3, CALML5, NDUFA5, VDAC3, NCOA7, HSPA5, ADD1, MIA3, SYT1, SYN1, HOMER2, EIF3L, SLC12A5, ALDH6A1, ATP6V1B2, PRNP, NDUFV1, MAP4, PRDX1, RPS19, BCAN, MAPK1, SHANK3, SEPTIN5, RAC1, PHB1, RPS21, GLUL, RABL6, HSPD1, CDC42, BASP1, UQCRC1, DCTN2, FCER1G, NEFM, C1QC, EIF3F, FUS, SERPINB12, ALDOA, UQCRC2, EIF3H, AP2S1, KXD1, EIF3M, PDHA1, LANCL1, DLAT, ACBD7, GPR158, SLC1A2, RCN2, EIF4G1, OGDH, DCD, ALDOC, ZSWIM9, TUBB2A, SPTBN1, SLC25A6, MAP6, KLC2, NPTN, BLOC1S1, AP3M2, MAP1B, DSTN, ATP6V1E1, SRSF2, COX4I1, TUBB4B, HK1, RYR2, VAPB, CLTB, CYFIP2, CAPN1, TXNRD2, TUBA4A, ACTG1, IGL, RPSA, AP2A2, NAA50, GYS1, C1QA, ATP2B1, DLD, RABGAP1, DPYSL3, ACOT7, ATL1, OXR1, ANXA2, SUCLA2, EIF3C, EIF3I, FGA, BORCS7, CLDN11, PHKA1, SNAP91, HSPB1, HIP1, GPM6A, SLC25A12, FCGBP, RTCB, FARSA, FCGR3A, VPS13A, NDUFS3, CNTN1, BORCS8, TUBA1A, SPECC1, YWHAE, RPS14, CLTA, NDUFB9, ATP5PB, ING5, EIF3J, MDH2, TRIM21, TUBB4A, ATP5PO, PRDX2, SYP, EEF1B2, NDUFV2, ACTR1A, DCLK1, LOC102723407, GSTM1, GLS, SNCA, NSF, YWHAG, TAF15, PURA, NDUFAB1, BCKDK, BSCL2, CAPZA2, KIF2A, SEPTIN3, ARF1, HNRNPD, EIF3A, PDHB, HSP90AB1, TXN, CANX, NFASC, ATP1A2, TPPP, PALM, SLC25A3, MARCKS, RPS7, MTX2, PAICS, HNRNPK, AP3D1, GNAO1, ATP6V0A1, RPS3, RPS28, CAMK2A, RPS12, SEPTIN7, CEND1, CHCHD3, ATP1B1, EIF3E, NRGN, GDAP1, VIM, EEF1G, JCHAIN, ENO2, NDUFA12, STX1B, SPTBN2, GNG2, SLC1A3, RTN3, CD47, RTRAF, NCKAP1, RTN1, GOT1, SEPTIN8, FMNL2, CRYM, HSPA6, S100A8, SCN2A, EPB41L3, RGS7, SYNGR3, SYN2, PDHX, DLST, STX1A, NIPSNAP1, PRR11, TNR, HBB, EIF4B, LGALS3BP, HSPA1B, ZC2HC1A, DYNC1H1, DDX1, SIRPA, EIF3D, ATP5MG, ACO2, LRPPRC, PFN2, NCAM1, GPI, ATP6V0C, SLC25A22, GFAP, MOG, ATP5F1A, YWHAZ, MT-CO2, CAT, PKM, DSG1, AP2A1, AHNAK, ATP1A1, ATP5MK, LDHB, PCMT1, ATP6V1A, CPLX2, ATP6V1G2, RPS16, VDAC2, C1S, NDUFA7, NDUFA13, CKMT1A, PLIN4, ATP5PD, DNM1, DSC1, ACTC1, HBA1, SNCB, AP2M1, RAB1A, ATP6V1C1, RPS9, SV2A, ENO1, TUFM, CALM3, HNRNPA2B1, HSPA8, TSLIG3B, ATP5MF, GSTP1, ZNF532, HSP90AA1, EIF3B, MYO5A, PML, RPS18, CRMP1, IDH2, COXFA4, ATP5F1B, FLOT1, BORCS6, AHCYL1, GAPDH, DBN1, PHB2, C1QB, USP5, DSP, BAIAP2, CRYAB, IGLL5, KRT2, AP3B2, TUBB3, ATP2B2, BCKDHB, RAB3A, S100A9, ADD2, BORCS5, FCGR1A, KCNAB2, AP2B1, TUBB, NDUFA10, RUFY3, GLUD1, MAP1A, EEF1A2, IDH3B, TPI1, VAMP2

Column: mmc3.xlsx-SYNGAP1_Brain-gene
Caption: spectrometry (IP-MS) in iNs at week 4 of differentiation (Figures 2A, 2B, and S2; **Table S2**)  Table S2. IP-MS datasets analyzed in this study, related to Figure 2
Genes (342): YWHAH, GLUL, YWHAG, DPYSL2, PPP3CA, KRT2, ATP6V1B2, ZNF532, ATP6AP2, AP2A2, CASP14, ATP1A2, MT-CO2, EPN2, SYN2, PRDX1, ATP5F1B, GPM6A, SNAP25, PLP1, FLOT2, SNRPD3, AP3D1, PDHX, HSPE1, ZSWIM9, ATP5PO, NDUFS1, SYN1, PPIA, STX1A, FCGR1A, NCAM1, ATP1A1, MOG, MAPK1, NDUFA7, EEF1A2, ATP6V1C1, RAB3GAP1, CNP, HNRNPD, BAIAP2, ATP2B2, VPS13A, SLC25A22, DPYSL3, ATP6AP1, HYOU1, HSPA12A, ATP6V1D, HSPA6, DYNC1H1, TBC1D24, LOC102723407, ATP6V0C, VAMP2, GLUD1, NIPSNAP1, VGF, GSTP1, HSPA8, JCHAIN, SSBP1, MARCKS, COXFA4, SYNM, PKM, UQCRC1, PEBP1, C1QB, STX1B, LANCL1, SCN2A, ACTG1, BCKDK, S100A8, ATP1B1, TUBA4A, ITPR1, RAB3A, VIM, SCN1B, NCDN, ATP6V1E1, NUP214, MBP, SEC24C, HIP1, ATP6V1F, DNM1, OGDH, FARSB, NDUFS3, GYG1, SNCA, CKB, BCAN, PPP2R1A, ADD1, EIF3H, ACOT7, GAP43, TUBA1B, COPS3, IGLL5, NFASC, CALM3, BCKDHA, RPS5, SLC30A9, ACTC1, CAMK2A, GNB2, SYNGR3, PPP3R1, TUBB3, RAB1A, ATP6V0D1, EIF3G, CRYAB, YWHAZ, VDAC3, FCGR3A, RAC1, PFKP, PFKM, ENO1, RPS3, STXBP1, C1QC, CKMT1A, ENAH, NCAN, SEPTIN7, EIF3I, NCKAP1, YWHAE, SEPTIN5, OXR1, GNB1, TXN, NDUFB10, NDUFA13, EPB41L3, SPTBN2, TSLIG3B, ATP6V1G1, SIRPA, RAB6B, SLC1A2, TPPP, SYT1, AP3M2, EIF3A, LDB2, SYN3, FLOT1, ATP5PB, FMNL2, RPS16, NDUFA5, EIF4B, PRR11, CLDN11, PURA, RPS9, KRT6B, GNG2, C1QA, ATP5F1C, SEPTIN8, GFAP, CRMP1, AP2M1, FUS, SYNGAP1, UBA52, FARSA, PRRT2, PDHA1, HBA1, LYNX1, TPI1, PTPRZ1, SUB1, STIP1, NDUFV1, C1S, AGL, NSF, RPS18, OLFM1, CHCHD3, HSPA1B, TPM3, TGM3, IMMT, TRIM21, AP2A1, NAA50, RFTN1, PRDX2, HP, DSP, GPR158, RTN3, CS, TAOK1, FCGBP, HSPD1, MAP2, CYFIP2, ING5, PRRT1, CISD1, NEFL, DLST, HK1, CEND1, SLC25A6, MAP1A, VCAN, TUBB4B, BASP1, COX4I1, SPTBN1, RTN1, GGA3, CALML5, GNAO1, PHB2, VDAC2, PCMT1, ARF1, NDUFA12, TUBB4A, DDX1, SNCB, RTRAF, DLD, MAP6, RTCB, ATP6V1G2, SERPINA1, CNTNAP1, MDH2, SLC17A7, ATP1A3, VSNL1, PRNP, HBB, RGS7, SLC25A5, FCER1G, TNR, UQCRC2, GPX4, RPSA, EPB41L1, NDUFV2, CFL1, ATP2B1, LDHB, SLC25A4, DLAT, RPS12, SEPTIN11, SRSF2, MAP1B, SSBP3, CORO1C, ATP6V1H, GAPDH, KCNAB2, GYS1, PDHB, PHB1, MAP1LC3A, DSC1, TUBB2A, AHNAK, DCD, FGA, ADD2, RPS19, GDAP1, LDHA, SLC1A3, SV2A, ANK3, EIF3C, MEAK7, AP2B1, CAT, TAF15, DSG1, SLC25A12, CIRBP, RUFY3, ATP6V1A, ATP11C, S100A9, SAMM50, ATP6V0A1, PFKFB2, ALDOA, FABP5, NIPSNAP2, ANK2, ITPR2, VDAC1, UCHL1, HSPA5, DNAJC6, SLC25A3, SPTAN1, SNRPD2, PML, CLTC, CRYM, CANX, NCOA7, SEC23A, ACBD7, SFPQ, NRGN, SEPTIN3, HSPA9, EIF3D, CNTN1, CLU, TUBB, ATP5F1A, MAPT, YWHAB, TMEM245, NEFM, HSP90AB1, ATP5MG, DNM1L, CAPZA2

Column: mmc3.xlsx-ANK2_WT-gene
Caption: spectrometry (IP-MS) in iNs at week 4 of differentiation (Figures 2A, 2B, and S2; **Table S2**)  Table S2. IP-MS datasets analyzed in this study, related to Figure 2
Genes (215): PSD2, ZCCHC17, PPP1R9A, NOL12, TUBA1A, ADGRV1, LRRFIP2, SUCLG1, SRRM1, NOP16, NEFM, RPL9, TMOD3, ATP2C1, RPS2, MYH9, C11orf98, TPM1, ZC2HC1A, H1-5, RPL13, GNL3, EPB41, HSPA1L, RPS15, MARK1, FLII, HNRNPA1, GNAO1, TUBB4B, KIF5C, EPB41L1, TOP1, RBM25, TIMP1, RPS24, CTTN, KRT14, TMOD1, SRP9, SVIL, MYO5A, RPS20, ABLIM1, LSAMP, PPP1CA, RPS23, ACTN4, PPP1R12A, RPS10, CORO2B, CAMSAP3, TPM4, GAPDH, HSPA5, GAP43, SPTBN2, UBA52, RBBP6, MPRIP, FSCN1, PALM2AKAP2, RPS11, DST, PPIA, CDHR5, ARPC5L, RPL29, KRT10, AFAP1, H3-3A, ACTB, MYO1B, H2AC20, RPS4X, ATP5PO, RPL11, RPL37A, GLB1, SPTBN1, DBN1, DPP3, ARHGEF5, SF3A1, LUC7L2, PPP1CB, NPM1, IGFBP5, ACTA1, MTCL3, RNF31, PRPF8, RPLP2, PHB2, SRCIN1, ADD2, NEFL, H1-4, ACTBL2, CTNNA1, TCOF1, ADD1, RPL23A, BRD10, GALC, CORO1C, CTNNB1, TMOD2, EPB41L5, NAV1, TUBB2A, PCMT1, RPS18, RPL17, SIPA1L3, TUBB2B, NAP1L1, ARHGAP21, ARGLU1, ANK2, MAP6, UCHL1, RPS3, RPS29, CAPZB, RPS8, SPTAN1, MYL12B, TUBB3, RPL36AL, OPLAH, RPS3A, RPL22, RCN2, SORBS1, RPS14, BASP1, HSPA9, CNTN1, LAMC1, HNRNPM, MYO18A, RPS7, RPS28, PRPH, ARPC1A, MYL6B, ARPC3, RPS25, ALDH18A1, LAMB1, MYL6, RPS13, EPB41L3, RPL26, PRP4K, RBM39, H1-10, RPS17, CEP170, CAPZA2, NES, TPM3, MYH10, DCX, RPL23, H2BC21, RPS6, COL1A1, RPS16, CALM3, NEFH, PPP1R18, H4C1, H2AZ2, TJP1, SRRM2, TTN, YWHAH, RPS26, GAS2L3, CAMK2B, EDIL3, RPL10, H1-2, H1-0, PPP1R9B, MACF1, PRR36, DYNLL2, ARL6IP4, RPS5, RAI14, LIMA1, HSPA8, RPL35, CASS4, USO1, RPS19, MAP1B, ZNF593, CORO2A, TUBB, RPL27A, FARP1, INA, BCR, SRP14, YWHAG, SPECC1L, RPL38, MAP2, CAPZA1, MED30, PRDX1

Column: mmc3.xlsx-ANK2_KO-gene
Caption: spectrometry (IP-MS) in iNs at week 4 of differentiation (Figures 2A, 2B, and S2; **Table S2**)  Table S2. IP-MS datasets analyzed in this study, related to Figure 2
Genes (227): EPB41, ARHGEF5, NAP1L1, CDHR5, CORO1C, ZCCHC17, LIMA1, RPS7, RPS23, GNAO1, GLB1, MS4A14, SPTBN2, LAMB1, RPL9, H1-10, H4C1, NPM1, MACF1, NOL12, DDX41, ACTB, TRIOBP, RPS25, PPP1CB, RPL17, USO1, GAS2L3, RPS16, PRDX1, MED30, FLII, TCOF1, RNF31, TUBB, UBA52, KRT10, RPL36AL, TPM4, H1-2, SRP14, MYO5A, RP9, PRPH, SVIL, SUCLG1, RPL23, GALC, RPS13, MAP2, UCHL1, H2AZ2, CORO2A, ADD2, RPL10, CASS4, ANK2, RPL23A, H1-5, RPS15, TOP1, ADGRV1, FAU, H1-0, RPS3A, IGFBP5, SRP9, SIPA1L3, ATP5PO, ZNF593, CTNNB1, RPS4X, ARHGAP21, TUBB4B, RPS3, ARPC3, ACTA1, TPM1, NEFM, RPL11, PRPF8, SRRM1, KIF5C, NEFL, GNL3, RPL35, CORO2B, SRRM2, SORBS1, ADD1, RPS2, CREBZF, HSPA1L, FARP1, MAP1B, BASP1, TMOD1, RPS14, RPL37A, GAP43, MAP6, LMO7, TPM3, TTN, SON, AFAP1, DPP3, COL1A1, RPL21, PALM, MPRIP, CAMSAP3, WDR83, DCX, MYL12B, CAPZA1, TMOD2, TUBB2B, RPL26, YWHAG, RCN2, HNRNPM, PPP1CA, NEFH, DYNLL2, PHB2, HSPA9, HNRNPA1, RPL29, RPL22, TJP1, MYO18A, H3-3A, DBN1, SPTBN1, PRR36, ACTBL2, PALM2AKAP2, MED23, PPP1R9A, RPL27A, ARL6IP4, NES, RBM39, PPP1R18, EPB41L3, RPS18, TUBB3, EPB41L1, EPB41L5, RAI14, MARK1, LUC7L2, H1-4, RPL24, CAMK2B, TUBB4A, BRD9, YWHAH, MYL6B, RPS26, KRT14, MYH9, RPS24, RPS8, MTCL3, RPS29, CTNNA1, PCMT1, ZC2HC1A, SF3A1, H2AC20, LAMC1, MYO1B, RPS17, RPS19, HSPA8, CALM3, BCR, PPP1R12A, TMOD3, CTTN, ATP2C1, MYH10, SRCIN1, PRP4K, OPLAH, CAPZA2, RPS5, SPECC1L, RPL8, LSAMP, RPS28, SPTAN1, TUBA1A, C11orf98, DST, RPS10, RPS6, GAPDH, ARGLU1, HSPA5, ALDH18A1, PPP1R9B, RBBP6, CNTN1, TUBB2A, RPS11, INA, NOP16, EDIL3, RPS20, ACTN4, ABLIM1, CAPZB, NAV1, CEP170, MYL6, CFL1, ARPC1A, LRRFIP2, FSCN1, BRD10, RPL38, PPIA, H2BC21, RPL13

Column: mmc3.xlsx-PTEN_Broad-gene
Caption: spectrometry (IP-MS) in iNs at week 4 of differentiation (Figures 2A, 2B, and S2; **Table S2**)  Table S2. IP-MS datasets analyzed in this study, related to Figure 2
Genes (840): IGF2BP2, CREBRF, RPS27A, CTPS2, H1-5, CAPZB, PMS1, ELAVL4, ABAT, DTNA, MAP1B, CKB, PIN1, PRDM9, PTGES3, HSD17B4, TOR1B, RPS27L, PGAM2, RBIS, HACE1, CIRBP, CRMP1, RABL6, YWHAE, ERC1, NRP1, CENPV, VANGL2, DYNC2H1, ATP2B1, GCHFR, HSPD1, CDC5L, DPYSL4, AP3M1, EIF4H, BARD1, HSD17B12, NOL7, TGFBI, RSPO2, POC1B, CLK1, MARK1, PRP4K, GPHN, CALM2, YBX1, RPS4X, EPRS1, HMCN1, PRDX3, FAU, HNRNPA2B1, CAMKV, PRKDC, TRMT10C, GRPEL1, MRPL14, NUMBL, FSCN1, CCDC171, BTF3L4, GTF2B, DCLK1, KIF3A, CCDC194, RPS9, MATR3, MAP6, SLC25A6, SFPQ, BCL2L2, LUC7L2, SERPINE1, SON, PGAM5, AKAP9, MDM4, SPATA31D3, PIGR, TUBB3, PREX1, NEFH, COXFA4, MRPL30, TRIM10, NEFM, TRPM6, H2BC15, IDH1, SOS1, UBA1, PABPC4, GNAI3, VPS13A, RUNX3, LLPH, ACAT2, SLC22A11, SIGMAR1, MAPT, ZNF518B, PHLPP1, PHF5A, IDH2, WBP11, NRK, MRPS15, CACNA2D3, CALML5, SBSN, DOCK6, SYT11, GNAO1, DDB1, RAB3C, SIRPB1, ARL8B, BCR, LRRC47, C18orf63, GNAI1, RPL31, RPL37A, CEP85L, PRPF19, MPP2, PPP2CA, RBM39, TRIM32, ALB, CCDC124, MRPS12, AKAP12, TAF2, FARP1, RPL19, ACTA1, TTC13, MRPL16, DGKI, RPL39, CTNND1, ALDOA, CPD, ZP2, EEF1G, RPL12, LANCL1, THYN1, RNF187, LRP1, AKAP8L, HSP90AB1, ZNF766, H1-0, DYNC1I2, NF2, DCD, PLEKHH2, MTFMT, GNAQ, AURKAIP1, GNAI2, ILF2, CHMP1A, TBX20, COL15A1, ERAL1, GNL2, CFL1, PFN1, SMNDC1, GATAD1, IL18R1, MANF, PTN, LAMA1, RPL32, HNRNPU, RUFY3, LMLN, NACA, RAB6A, SPON1, PPP2R2A, NCAN, RPL3, TET1, RPS6, RBFA, MRPL15, TUBB2B, NDUFS7, GPATCH1, LCORL, LACRT, NSD2, ZNF451, RAB19, HSPA12A, ATP5F1A, RPL17, DGKE, TRANK1, RPS13, PCCA, STRAP, ATP1A3, CTNNB1, TRPC5, SCGB1D1, RPS7, HPD, FRMPD3, IDH3A, ATG5, RPL18A, BCLAF1, EIF2S1, DHX35, MVP, MAP4K4, RPS14, RPS15, SLC2A6, SLC25A19, ADAMTS9, FMNL2, RPL26, MRPL35, DLST, DSC1, MROH8, APC2, RPUSD3, RPS12, CUX1, MGST3, RPL10A, PLBD2, IQCJ-SCHIP1, SPATA31H1, SRP9, SYT1, RPL35A, UFM1, MTRF1, CMAS, AIFM1, DCX, PPIG, LCN1, SETX, MRPL32, PRMT8, NFKB1, SERPINE2, SLPI, CUL7, MAST1, PNPLA1, SPATS2, RAB11FIP2, DSTN, RPL13, STAT6, AP3D1, APMAP, PPP1CA, IGFBP5, ARPC4, DDX17, TUBB4A, VPS50, PLCXD2, PMP2, PIP4K2B, ZDHHC15, MAP4, EIF5A, CSNK2B, DDX41, GTPBP4, DNAJA2, HNRNPK, CKAP4, TSR1, WDR83, AGAP1, KIDINS220, VAT1L, SGPL1, CCT8, PDE6A, TUBA1B, SLC25A4, RAB6C, SNCG, C2CD5, PTMS, ATAT1, RPL24, RPL14, KRT16, MRPS11, LIFR, PARP16, NKD2, VAT1, RPL8, CHMP2A, RPS16, RPL9, FLOT2, VGF, GRN, ANKS1A, TP63, YWHAH, EEF1A2, HP1BP3, LYAR, LY6L, EEIG2, TCOF1, IGLL5, TNKS2, DNAH10, RNF225, RPS24, SAMM50, SYT4, C1orf35, CCT4, FRMD7, SRSF11, VAPA, CHMP4B, SREK1, FGFBP3, RFC4, RTF2, PKM, GNB1, FRG1, FCER1A, RAP1A, SYNCRIP, MECP2, RBBP6, HSPA8, XPO1, RPSA, CHCHD6, CLK3, RPLP0, SLC22A1, PLXNA4, SRRM4, FAM171A2, KHDRBS1, EEF2, CCT5, CSTL1, KRT1, MAP1LC3A, RPS23, COA5, SCN3A, FGFR4, RPS26, SFXN3, PSD, JCHAIN, B4GALT2, GPT, PFKP, SECISBP2, RPL4, FKBP14, CAPZA2, HSP90AA1, HSPA5, RPL23, MYH9, POLQ, DDX39A, TUBB, ZNF300, SYNM, EDIL3, SPTBN1, GRB2, HNRNPA3, AGAP3, PABPC1, AP2B1, RPL35, RPS17, RAN, UTP11, DCHS1, PRPF40A, PRSS3, PDPK1, RAB10, KRT19, RPL22, SATB1, CNTLN, BTBD17, PHB1, AKAP6, QDPR, TMEM132E, MS4A2, PSIP1, HID1, MTDH, ADD2, MRPL57, ATP5MF, IMMT, RPS28, POLE3, RPS18, RSF1, CNTNAP1, MARK2, DHX15, SCARB2, SNRPB, TXNDC2, MCU, FXR1, MKI67, KIF2A, ERH, DUOX1, EIF5B, ATP5F1B, H1-10, RPL36, EIF5, AP2A1, PCM1, NME7, ACSM2A, TSPYL5, MARCKS, SLC4A10, NKAPD1, DDX56, THSD7A, SLC24A3, SNX12, ZNF334, SREK1IP1, RPLP2, MAP7D1, RBM25, EPB41L5, RPS19, COL6A3, ZNF706, PRPF4, HNRNPA1, GTSF1, MTPN, DHX29, ADGRL3, FTSJ3, PHB2, RAB5C, HSF1, CRBN, C11orf98, FCF1, RAP2C, BPIFB1, CFAP20, BRINP3, MARK3, ALOX12, GAP43, DYNC1H1, CLASP2, KRT4, RPL18, UGP2, CRIP2, LYZ, RCN2, ATP2B4, BANF1, ST18, TRIM21, TCP1, ACOT7, GNL3, YES1, CLTB, ELOB, NES, TPT1, GDI1, APAF1, HSPH1, MATN2, ARG1, NSUN4, ZC2HC1A, HSPA1L, H3-3A, SAP30BP, ACSL5, ANO2, PRPF3, EEF1D, RPL23A, TTLL9, SRCIN1, SLC25A5, ACTG1, RPS15A, ORC2, PFN2, TBK1, CTNNA2, MUC5B, NOL12, SNW1, PYGO1, ITGA3, ANKRD61, HMGN2, VDAC3, NMT1, SLX9, SELENOH, TXN, ACP1, SFRP1, GSTM5, MORF4L1, TANC2, H1-3, RIF1, IGF2BP3, SCN8A, NAPB, SF3B3, TOP1, EPB41L4B, OSBPL5, SNRNP200, POLD4, MTR, SH3TC1, RAB3IL1, NUCB1, CLTC, C19orf53, ZG16B, ARGLU1, PDCD11, CCT6A, SSBP1, PLCD3, NPNT, MRPL33, JUP, RPL10, TUBB2A, RPS4Y1, HSPA9, WDR47, ELOF1, AP3B1, KRT14, CAMK2D, VDAC2, RPS11, GSTP1, YWHAZ, SPATA20, SLIT1, STXBP1, RPL27A, MAN1B1, RPL38, EQTN, C1orf174, SDCBP, RPL36A, FN3K, HDGFL3, LIAT1, RAB14, AK1, WDR1, RTN2, SF3B2, NOL3, HNRNPD, ZNF787, LRRC30, NEB, CLNS1A, ATP6V1B2, KRT5, GAPDH, MAP2, KPNA7, PI4KA, CLXN, HNRNPL, IFT54, DCP2, EHD1, TLX1, SRP14, ANK2, PTEN, FASN, RBMX2, KLHDC10, LAMA2, PLS1, SPTAN1, NSF, SNRPE, RCBTB1, LONP2, CHTOP, RPL29, SRRM1, UCHL1, HSPA1A, SMG1, SLC25A3, MTRFR, ELAVL2, KLHL34, ZIC5, DYNC2I1, MIA3, ASPM, KRT17, PRPH, DDX23, CDK11B, DDX28, ZNF593, RPL11, CAMSAP1, ATP5PO, STAU1, SCGN, GSTK1, CLU, CEP170, ARL6IP4, ZCCHC17, CRABP1, FOXK1, FAM167A, NUDT5, BCHE, NKAP, FYN, EIF2S2, TMA16, RPL30, RRM1, TFAM, MXRA5, NUP155, KRT10, EIF2S3, MUC12, DMBT1, PRPF6, CNRIP1, NPLOC4, TUBA1A, RPS8, EPB42, RPS29, RPL21, RALA, HNRNPH1, ELAVL3, HNRNPC, SDC3, SVOP, KRT6A, TMEM35A, KRT8, PHF6, EIF4G3, HNRNPM, RRP12, SDHAF2, ADD1, EFTUD2, DNAI2, CDC42, EPB41, MRPL22, SYT7, MYOM3, ISCU, RNF26, RPS3, MAGEL2, CTSD, ADGRB3, RPS2, YWHAG, RPL7A, PLPPR3, ATP5F1C, RBMX, VIM, SART1, ZKSCAN4, H2AZ1, H2AC7, MPZ, FUS, LRRC59, RPS20, DPYSL3, NCAM1, GNAS, NEK4, KRT6B, SP1, RGS10, PPIA, KRAS, SFSWAP, PCBP2, IGF2BP1, GOLGA3, LNPEP, CDSN, SUCLG1, RD3, C11orf16, RPL28, RPS10, SHTN1, G6PD, INA, MRPL9, SPAG5, MDK, DSP, PRKACB, CHCHD3, PUF60, NXPE3, RPS5, SNRPD3, SSX2IP, TUBB4B, KRT9, RAB7A, PYGB, AP2M1, PCMT1, TAF3, RBM17, PRDX1, YWHAQ, TRIM2, MPG, RSL24D1, H4C1, ITM2A, SLC25A13, KIF5A, KRT2, YWHAB, SCGB2A1, THAP9, MAP7, MBP, SWAP70, DPYSL2, SNRNP40, CCDC144A, DNAAF8, TBC1D2, MOV10L1, RP1, ARHGEF1, SRRM2, TAGLN3, CRYBG1, RUNX1, SEC63, PARP1, FAT4, PRSS1, PGK1, AP2A2, RPS25, ANXA2, PLEC, EPB41L3, STXBP6, NOP16, LAD1, RPS3A, BMP15, ZBTB45, OTOP2, RHOC, ARHGAP11A, MTCL3, PLXDC2, NEFL, DLAT, ELOC, U2SURP, FAT1, SYT2, WDR37, GPRASP2, HNRNPH2, ATG9A, PRKAR2A, TUFM, PCBP1
